Paper: PMC11384957
Gene lists read by software from the paper's tables and supplementary files (Rummagene). Names were converted to human gene symbols, whatever the organism studied; row order is not kept.

Column: mmc2.xlsx-Table_S1-gene
Genes (357): RALA, AKT1, TBC1D24, FAR1, SLC6A1, DDX3X, PPP3CA, SCN3A, GLRA3, GATM, PLPBP, KCNT1, SLC12A5, COL18A1, PSAT1, MBD5, PPP2R5D, PNPT1, RAB11B, SPTAN1, SCN1A, CACNA1B, GABRB2, GRIN2B, POLG, RNASEH2C, NGLY1, AKT1S1, TRIM8, SCN2A, RNASEH2B, MECP2, IDH3B, GPAA1, MICAL1, MOCS3, PSAP, SNX27, TSC1, PINK1, SAMHD1, NPRL2, HDAC8, ATP1A3, JMJD1C, ZDHHC9, RNASEH2A, RYR2, RUSC2, CTSD, CACNA1E, KCND2, PPT1, DYRK1A, SATB2, CASK, KCNJ10, UBE3A, PEX5, RBFOX1, TPP1, SCN9A, HEXA, IQSEC2, PRRT2, KCNH1, IDH2, SNIP1, KCNA2, SNAP25, FOLR1, SGCE, ADSL, MFSD8, NRXN2, PCDH19, NTRK2, SLC2A1, SLC25A22, PIGP, NF1, GLRA1, PRDM8, GLDC, CACNA1A, SUOX, ARHGEF9, GABRA1, KCNC1, ITPA, SCN5A, MOCS2, ARG1, GRIN1, GAD2, CNTNAP2, FASN, ALG12, GABRA5, AFG2A, KIF2A, FARS2, GCH1, PHGDH, FBXO11, SCN8A, NIPBL, CSTB, AP2M1, ASAH1, SZT2, RORB, ATP7A, WWOX, CASKIN1, SYNGAP1, RPTOR, GLRA2, KCTD7, YWHAG, LIAS, HNRNPU, GABRB3, SLC25A12, PEX13, ILF3, PNPO, CTNNB1, CERS1, KIF1A, GTPBP3, RANBP2, EEF1A2, FRRS1L, LMNB2, MTOR, GRIA3, PTEN, GABRG2, SMC1A, ALG6, TSC2, WDR45, KIF5A, HCN1, PEX2, DNAJC5, ALG1, SGSH, DEPDC5, ASNS, PNKP, FOXG1, CHRNB2, DCX, BRAT1, GABRB1, CLN3, SIK1, KCNQ5, ATAD1, ALG13, PIGV, IFIH1, RBFOX3, PTPN23, SURF1, SLC35A2, LAMC3, PRICKLE1, TSFM, PIGG, AP3B2, CCDC88A, EPM2A, LGI1, PIGQ, DYNC1H1, SETBP1, KCNH5, GABRA6, KPNA7, C12orf57, CHRNA2, PACS1, SYN1, TUBA8, STX1B, STRADA, GUF1, SERPINI1, GABRD, STXBP1, PURA, MOCS1, EHMT1, YBX1, DNM1, NECAP1, GRIN2A, PEX10, SCP2, PEX16, TCF4, ANK3, AMT, STAG2, PEX3, TH, STXBP2, PAFAH1B1, PEX12, GNAO1, PEX6, TK2, SCN1B, PCLO, PIGB, SLC13A5, COG5, CLCN4, RAB11A, GRIN3A, CACNA1I, ATP6AP2, CLCN6, DEAF1, PRICKLE2, RICTOR, ARHGEF15, KCNQ3, RELN, GAMT, FOSB, MEF2C, CARS2, PIGO, SLC9A6, DDC, KCNQ2, IER3IP1, TREX1, CLTC, GABRA2, GRINA, SLC19A3, CHRNA4, DENND5A, NPC1, NRXN3, DOCK7, PRIMA1, TPK1, KCNH2, DNM1L, GRIN2D, NEXMIF, NAGLU, PLAA, ATRX, NEDD4L, CACNA2D2, IDH3G, GOSR2, ALDH7A1, ELAVL4, MDH2, ARX, ABAT, TANGO2, FLNA, NPC2, CAMK2B, KANSL1, GRIN2C, CYFIP2, CAD, ZEB2, KCNA1, PEX19, CLN8, NUS1, RNF13, GNB1, GAD1, CASKIN2, RAI1, ZSWIM6, ECHS1, RFT1, AARS1, PPP2R1A, PIK3AP1, SUMF1, PIGA, PEX14, ROGDI, SCARB2, KCNMA1, PIGW, ALDH5A1, IDH3A, CNTN2, PLCB1, CYP27A1, ATP1A2, SYNJ1, DHFR, ADAR, TBL1XR1, KCNB1, KCNK4, FOXP1, DAB1, CACNA1H, AMACR, NPRL3, CLN6, GATAD2B, CLN5, PNKD, QDPR, GABRA4, CHD2, ATP1A1, DHDDS, PSPH, GABRA3, TBCK, IDH1, SLC1A2, FGF12, PIGN, GABBR2, NACC1, SLC6A5, SLC6A8, GLRB, NTRK3, RHOBTB2, PEX26, DMXL2, EMC1, KRAS, ST3GAL3, GPHN, ARSA, NRXN1, UBA5, ST3GAL5, CDKL5, NHLRC1, PPP2CA, UNC80, PACS2, DIAPH1, TUBB2A
